Source: Rummagene, which extracts columns of genes from supplementary tables. Genes are given as human symbols even where the study used another organism, and not in the table's order.

Genes (15): AGAP3, ERF, FANCL, GIT1, GNA12, HECTD1, MAPT, MVB12B, NSRP1, PLEKHM1, RIT2, SEMA6A, SH3RF3, TRIOBP, TRMT1
Column: sciadv.adr4606.nxml-Table_1-Gene

Genes (11): AGAP3, ARHGAP27, CRHR1, EFCAB5, GNA12, HECTD1, KANSL1, MAPT, SPPL2C, STH, TRIOBP
Column: sciadv.adr4606_sm.pdf-2-Gene

Paper: PMC11740961
